Gene lists read by software from the paper's tables and supplementary files (Rummagene). Names were converted to human gene symbols, whatever the organism studied; row order is not kept.

Genes (128): A2ML1, ABHD14B, ACADM, ANKRD1, ARPC3, ATP6V0A1, AURKA, BIRC5, BZW1, C7, CA11, CATSPER1, CBX7, CCNB2, CDA, CDCA3, CHEK2, CIDEB, CNIH4, COL7A1, CSNK1G1, CTSF, DCBLD1, DCBLD2, DCX, DDIT4, DDX10, DDX60L, DEPDC1, DHRS9, DLGAP5, DSG3, DTL, E2F7, EME1, EPHX2, EREG, ERRFI1, FAM110B, FAM117A, FAM171A1, FANCI, FCGRT, FNDC3B, FRMD5, FRZB, FSCN1, FXYD6, FZD8, G0S2, GATA6, GIMAP7, GJB2, GPR87, IGF2BP2, IGF2BP3, IL1RAP, IL20RB, INCENP, ING3, IRAK2, KCNK17, KCTD12, KIAA0513, KIF14, KLF15, KLHL13, KLK6, KRT7, LAMB3, LAMC2, LOX, LY6D, MATN2, MIF, MLYCD, MMP14, MYLIP, NCAPG, NDN, NEK2, NMNAT3, P2RY2, PARP14, PCDHB4, PKMYT1, PLAG1, PLK1, PLOD2, POLR2H, PRR11, PSMD11, PSMD14, PTGES, PTPN4, PTPRN2, PYGL, RAB4A, RAD51AP1, RAD54L, RALB, RFWD3, RSRC1, S100A2, SACK1A, SCEL, SCN4B, SEMA7A, SESN1, SLC16A3, SMG1, SPHK1, SPRR1B, TACC3, TK1, TMEM130, TMEM204, TMOD3, TSPYL1, TXNDC16, UNC13B, UNC13D, UPP1, VGLL1, WNT7B, XAF1, ZNF185, ZWILCH
Column: cm9-135-1348-s001.xlsx-Table_S2-Table_S2_Associations_between_each_gene_expression_and_PAAD_prognosis_in_the_meta-analysis
Caption: Supplemental Digital Content

Genes (12): BIRC5, CNIH4, CTSF, DSG3, FAM110B, GPR87, KCNK17, LY6D, MIF, PLOD2, RFWD3, SLC16A3
Column: cm9-135-1348-s001.xlsx-Table_S3-Unnamed_2
Caption: Supplemental Digital Content

Paper: PMC9433068
